Paper: PMC11923677
Gene lists read by software from the paper's tables and supplementary files (Rummagene). Names were converted to human gene symbols, whatever the organism studied; row order is not kept.

Column: ao4c11585_si_003.xlsx-Sonication_Unique_Proteins-Gene_Name
Genes (224): WDFY1 POLR3F CHEK2 CDS2 JMY ARL6IP1 ATRIP CD46 EHBP1 MTCL2 TF ARHGEF10 DYNLL2 ORC6 PEX11B COX7B MTUS1 CEPT1 AXL RBMS2 SELENOT ABCA2 ULK3 BIRC2 NHEJ1 MGAT2 FBXO4 PATZ1 SPECC1L CDC37L1 COX7C BMI1 FGF2 ICE2 RANBP10 SYVN1 GANAB CHD7 PPP1R9B POLE4 TMEM41B SGPP1 MOSPD1 DENND10 CLEC16A HSCB SHROOM3 SELENOS CCNH DNAJC1 TSPAN6 PARP10 GDAP1 GRAMD1B WBP4 GPR108 CYSTM1 MCRIP2 MPZL2 IMPACT COX20 TM4SF1 MTMR12 SPG7 TSEN54 CXXC1 OSBPL2 PIK3R2 ABHD17B UPP1 DUT SIRAL1 PRKRIP1 RXRA WEE1 NT5C3A ACTR10 WDR45B GEMIN8 ZFPL1 CTU2 PPP2CA MTSS2 PIAS4 NBR1 LETMD1 EPHB4 GSKIP DMAC2 ZNF428 PARD6B PRUNE1 INPP5K EPN2 HNRNPK PTGR2 MELK TAF8 CGA SLC35F6 BPHL ROBO1 PINX1 ARF3 WDR73 KRT16 MICOS10 AKT1 TMUB1 DPP7 ZC3H8 SIAE YIPF6 NSUN4 ANXA8L1 YBX3 POT1 VPS37C ISCU CRIM1 C19orf47 EEF1AKMT4 RSPRY1 PSMB9 ASB9 MAN2B1 STX17 PIGG SS18 LMNA KIF3A KATNA1 PTCD1 RAP2C RWDD4 CSRP2 ASAH1 DPH6 COMMD5 SIPA1 ATG13 CHKA TMEM65 TSC22D4 MRPL33 XXYLT1 OFD1 KIAA0319L CDIPT LGALSL UCK1 MALSU1 RPUSD3 SIRT6 L3HYPDH MPDU1 ABL2 DYM SVIL GPATCH11 SYDE1 PPT2 VPS41 ADISSP FAS EMC6 VEZF1 ZC2HC1A COG3 NFKBIA GLRX2 TMEM245 CBLL1 DONSON RPL36AL KIF13B MCUR1 GDAP2 PXMP2 CENPV C5orf24 COX16 ELOVL5 SLC38A7 C1QTNF6 SACK1B TMPO SMAD5 COMMD8 DNASE2 ARHGEF5 TBX3 APOBEC3B POLR2K IAH1 FASTKD3 GSE1 C18orf21 UQCC1 CERS5 SYNGR2 CNPY3 AFF4 RBMX2 NUDT19 LMBRD1 SUDS3 PYCR3 ZNF704 HBD HIF1AN TRUB2 USP1 AGGF1 PRPF39 PYM1 TARBP2 CRELD2 BLOC1S4 TRIM65 NOPCHAP1 CKS2 ROMO1 SPNS1

Column: ao4c11585_si_003.xlsx-BeatBox_Unique_Proteins-Gene_Name
Genes (373): IRGQ IBA57 C5orf22 GHDC P4HA2 PHC3 TIMM8A STAT3 GTF2A1 NXT1 ARF1 PLEC DNTTIP1 KLC4 SUPT4H1 EIF2B4 VPS26C SACK1H WDR55 RIN2 FUNDC1 NCOA6 TRMT2A BSDC1 TOP3A RECQL5 FOSL2 STAG2 MIF4GD SCAMP4 FBXO38 SLC35F2 NDOR1 PLEKHA1 PIP4P1 SUMO3 USP22 TOMM7 LPCAT3 CDK16 HELZ ELP4 ZER1 PARS2 CDC26 HDAC3 TIMM29 GTF2H4 GALT TTC28 SLC1A3 CDK5RAP1 ATAD2B TPRG1L AP4M1 PRKAB1 BLOC1S1 LPCAT4 SHOC2 GSTT2B KCTD3 PYGO2 STAU1 AGPAT1 LYPLAL1 VEZT COMMD10 FUCA2 TUT4 CLEC2B RGS10 INTS6 BLM RIPK2 HLCS MRPL32 ABT1 CCNA2 ARL2BP BLOC1S3 ADO NUDT15 TMEM201 RABAC1 RHPN2 PTTG1IP RAB6A CLYBL GGA3 MED18 GPN3 TAF2 CCDC117 FIRRM TSEN15 FARS2 MBD1 RABEPK AFTPH PSRC1 PRSS23 SUN2 PRCP COX11 BIRC5 ARL8B COG6 C2CD5 BMPR1A ATG9A ADCK1 UBE2G1 TAB1 NUMBL CD46 SMAP2 NAGLU NR2C2AP DIS3L2 CAMK1D BBX NABP2 RBMS1 MALT1 ATP13A3 COX19 TIMM10B MMS22L MYORG FIGNL1 COX6A1 GNPAT PLXNA1 ANAPC16 ZNFX1 KIAA1671 SNRNP27 ARHGAP21 METTL2A HAPLN1 TMT1A KBTBD4 BCS1L COL4A6 GAGE4 KATNB1 KIFAP3 ANO10 ATAD5 GTF3C5 PPP4R3B PPP2R5A ALG6 GGPS1 ARFIP1 TAOK2 TRIM27 GATAD1 PRKAR1B TIMM9 YIF1B DOCK1 DEGS1 SYF2 PPCDC MOB4 METTL14 TAF5 ARHGEF18 POLR3D NEU1 NAA20 GPX4 MKLN1 VPS13A ZDHHC20 THADA HEBP2 MIS18BP1 TANC2 NARF DTWD1 NECTIN2 TMEM230 CAMKK1 KRT2 CST3 OSBPL3 UBR1 DCAF16 TCF20 MKRN2 SMDT1 TIMM17A CRLF3 KIAA2013 NDUFA3 RNF25 EP300 SPC25 SNAPIN SAMD1 EXD2 E2F4 SNX33 SCLY KCTD15 STX16 TNFAIP8 MED22 POLR2I PLBD2 SAMD4B TTC19 ELP3 CEP250 ENOPH1 HOMER3 SENP1 FOXC1 DHX34 FAM20B DDX60L SCPEP1 ZNF346 ALG3 CMTM6 FTSJ1 PRKCA ASB6 TSLIG1 CASTOR2 CPPED1 ALAD PAXIP1 TGS1 CAMK2D MED25 LDAH COPRS TMCO4 INIP VKORC1 MRPS10 DMAC2L TRIM33 ACP6 RAD51 UBP1 RAB22A INO80C ZCCHC17 ASPSCR1 NBEAL2 POGLUT1 PRKACB ILF3 RNF170 HIGD2A HOXC10 TOM1L2 VRK2 DNM1L SETD2 MARS2 PRMT7 EMC9 MOCS2 SEPTIN11 SKA3 FIBP UNC93B1 ZDHHC5 AFAP1 UEVLD DYNC2I2 CEP44 LONP2 HIRA MASTL VANGL1 RTN1 PPDPF CAMLG DENND4A TTF2 FBXO30 GGA2 FAM133B PLPP2 CRIP1 ARHGEF12 GNAQ SLC75A1 TOP3B EIF4EBP1 AMACR GAMT TCIRG1 SNIP1 NRDE2 ACYP2 MCAT TCEAL1 MRPL52 NKAP ATG101 UBE2D1 SLC29A1 PRPF18 PPIL2 PDRG1 PDCD2L SNX8 FOXK2 UCKL1 PTEN COG8 PTGFRN JUND PARD3 PFN2 SMG1 LDB1 PNPLA4 RAD1 KIAA1143 SMPDL3B EIF1 ACTG1 MRS2 SDF2 ATP5MJ DYNLL1 LGR4 HMGN2 XRCC4 ELMOD2 SMYD5 STAMBPL1 HAUS7 GOLGA7 KMT2D PDE6D MTMR10 CIB1 MBP CDC7 C12orf57 EDRF1 PLEKHA6 TMEM167A PTAR1 IBTK UVRAG GUSB SETD1A ASF1A EXOG RAB33B ANKS1A PDPK1 INPP1 INTS2 CHURC1 SFXN2 PITPNM1 SSNA1 OXSM VHL MTERF3 CENPV ESYT2

Column: ao4c11585_si_004.xlsx-Urea_Unique_Proteins-Gene_Name
Genes (125): ABTB1 ADIPOR1 LRRC27 WDR87 MARK2 CCNK ANKRD11 ING1 BIN1 TJP1 EIF4H GABRE AGAP2 TNPO3 MYO6 ANKRD16 PNMA1 CDK11B PIAS2 CHDH CRYL1 MAP7D2 ATP6V0A1 FMR1 ANXA9 SLC1A4 CEBPD HDGFL2 JADE1 SAT2 ZNF646 TLK1 DLG1 CAMSAP3 EIF2B4 INTS3 UPF1 NPAT NRGN RMND1 UQCC6 WDCP RNF41 GRTP1 FAAH2 ANKRD45 INS SPTAN1 FMO2 IST1 POLR2M PI4KB MTO1 EYA4 WASHC1 MAZ PTPRS EHMT2 RBM26 ZMYND8 FBXO9 FRMD6 VPS13B KRT77 DDX11 SUPT3H PAH NYNRIN MYO1C PRRC2C STAG3 TPO CKAP2 EIF4G2 MYO1B NLRP2 ZNF185 SIX6 TAGLN3 NCLN EFEMP1 CHKB CCDC87 LIX1L PPHLN1 PTCD2 RAP1GDS1 EBAG9 H2BC12 TAMM41 NFAT5 VPS29 MAFG PPP3CA YWHAB CASK ZNF461 LIN54 NEFM USP5 PUF60 CCDC141 SDCBP ATRAID WDR26 RASGEF1A RIBC2 COL1A1 ZC2HC1C BRD8 CSNK1G3 KLC1 TRIM42 IL2RG ALPI NOCT YIF1B SPATA31F1 PDGFD MSLN DRC7 FOXL3 XAF1 PTPA CSNK1D

Column: ao4c11585_si_004.xlsx-SDC_C18_Unique_Proteins-Gene_Name
Genes (259): VMA22 SACK1G C2CD4B RAB43 MCM8 GAB1 PKNOX1 PRKCG EXOC3L4 MAPKAPK5 CFAP251 SNX14 DDIT4 CCDC82 LIMA1 VGLL4 NDUFAF5 CENPP LMBR1 L3MBTL3 GTF2H3 VMA12 SLC29A3 MYH14 TMEM50B TNKS IFT43 CHTF8 LIAS UQCR11 RYR2 SYTL1 WASF1 ZBTB2 ANKRD13C KBTBD2 GPER1 KCTD21 RBM18 SLC22A6 POLR1D TOR3A SHROOM1 MON1A TRIM75 AMD1 AP5S1 PLD2 C6orf47 ZKSCAN1 MLXIPL SLC22A10 SCYL3 DAPK2 TRIM3 SBK1 MKI67 NPRL3 ZDHHC14 PDK2 CELSR2 AP3M2 TRNAU1AP ZNF691 TNK2 CENPQ FOXJ3 MAFF MIMS2 IFT56 R3HCC1 TRIB1 PSENEN KIF20B HMBOX1 NIPA1 SNRNP48 MCEMP1 TFPI ABLIM2 RILP RFX7 ERN1 LPGAT1 ITFG2 EPC2 BRAF MSRB3 FMC1 MT1X VCL SLC39A11 BMP7 SGIP1 RIC8B WDR83 BSCL2 SRD5A3 APBA1 RAVER2 NGLY1 XIRP1 APTX CMTM6 RNF34 PGAP2 MACIR LIN37 XIRP2 C1orf198 ZSCAN25 ADCY6 PEMT TMEM243 BRMS1 CENPE PIGP PROSER1 ANAPC13 PIGC FPGT MAP1A MYC PTPN11 CALCOCO1 BSG SMOC1 SYNCRIP GPSM2 CTNNA2 PDE5A BET1L CHRDL1 LTBR MND1 UBE2E2 FUOM PGS1 TMBIM4 MTMR9 CLCN5 HYAL3 IFT140 RUNDC1 HMGCR TNRC6A TPRA1 OVOL2 QPCT CLIP2 CRELD1 ZNF655 CDKN2A LRRC4 NOTCH1 TOMM40L ZNF786 SLC18B1 POTEJ KRT85 ZNF468 CSMD2 B4GAT1 METTL4 CCN1 SPICE1 FOXJ2 TSPYL4 TNFRSF10D ACOT11 CKAP2L FAM199X NSD1 TAFAZZIN KCNK1 TMEM237 ITPKA CEP57 ZNF672 DYNC2LI1 YAF2 PTCHD1 ABCD4 RAD51C XPNPEP3 NBDY MBTPS2 TECPR2 RFXANK LAPTM4B TRAF3 PRRG1 GRK5 FAM86B2 PIGN TBC1D14 PCGF2 POC1A TEDC1 CEP128 PET100 MICAL1 ATOH8 CPA4 RPS6KB2 TADA1 TMEM39B YAE1 RNF139 ARLN PYGM CFAP44 REEP3 ZBTB41 WDR41 BPGM IL27RA SLC6A6 SNAPC5 TMEM167B ANK3 MTMR14 ZBTB48 FAAP24 RNF138 SLC35B1 TTC21B TOR1AIP2 LOXHD1 ZNF891 LAMA3 PEX10 CEP120 ARPIN OMG AKR1C3 CCDC154 NAB2 PLEC DNER CCDC150 CC2D2B USP46 CLDN12 STK17A RP9 RALGPS2 EEF1D SHARPIN MOB3A SERGEF CLDN1 ZNF277 SYS1 FXYD3 PUM1 MDFIC OPA3 ZNHIT1

Column: ao4c11585_si_004.xlsx-SDC_Amide_Unique_Proteins-Gene_Name
Genes (371): CTDNEP1 BCR SYNGAP1 SMIM11 SEPHS2 OGT DBX2 TSKU LARP1B POMGNT1 BTG3 F2 ZNF217 SNX13 RBCK1 ARHGEF17 KRIT1 STIM2 MANEAL CHPT1 REEP1 ELAVL4 HES1 LZTS1 CRACD TIFA KRABD4 AK9 SLC9A1 DCAF15 VCPKMT TMEM68 FASTKD1 KRTCAP2 KLHL7 SZT2 MPP1 CA12 MARVELD1 RAB3IL1 MTBP TAF1C OSGEPL1 ANAPC15 ARSA GPRC5C DENND2A ST3GAL2 C15orf61 MIB2 GPATCH2 SHFL TAF1 MEGF9 GGNBP2 PCBP2 ANKRD10 DPAGT1 POLD4 ELMO3 UNC50 EVI5L POFUT4 PIGH ALK SPHK2 SESN2 BTN3A3 ASAP2 CCNQ DDHD2 SPACA9 TOR2A ZFP36L2 SNX18 STK11IP ACOX2 ZNF511 RAP2A EPB41L4B ANKRD39 SBNO2 LRRC8C CPNE2 CARD19 SLC30A6 DMTN TOPAZ1 UBE3D RNF187 HAPSTR1 CHD6 SLC25A35 ATP11B SDC1 ARHGAP39 GJB6 ITGB3BP ZNF239 MIEF1 TEP1 PLPP3 MAP4K5 ATG4A CASTOR1 ELF3 ROGDI SHPK SIX4 DNAJC14 TGFB1I1 ZBED6 MYO15A CDKN1A ZCCHC4 SECISBP2L AP1G2 GNAZ CHPF2 HSCB ABHD5 TSC22D3 CASP14 MAPK14 CAP1 ONECUT2 EFCC1 SAV1 MECOM EXT2 CAMK1 GTF2IRD1 CELSR1 ARHGAP11A ALDH1A2 HELB TMEM181 PCM1 EOGT CCNY IFT122 RNF216 GRID2 GPN2 LEPROTL1 UBR3 TDRD7 SLC26A6 SFXN5 PRKD2 RAB28 DYSF TMEM143 UBA7 UGCG STK38L ECM1 MAP3K6 TENT2 C1GALT1 SNTA1 C1orf105 ACP3 XYLT2 BDH1 NCR3LG1 NCOA1 SMUG1 SLC25A46 INTS15 GFER ARFRP1 SLC12A9 NEK5 ACTRT1 LRP11 ZFHX2 NSMCE4A EPHX2 OSBPL6 NTAQ1 MTFMT SH3TC1 PRR3 MLLT3 SMAGP PLEKHA5 FHIP1A CLK4 CLIC5 N4BP1 SGSH ARHGAP10 DNAAF11 GON4L GLCE MIGA2 CKMT1B FUCA1 C8orf82 SLC15A4 CDK10 ABCA3 SLC30A9 TRAPPC2B REXO5 ZNG1B NACC2 NSUN6 OAS1 NEK3 ALOX15B SETD1B ZNF639 ORAI1 SH3BP2 TMEM267 CTC1 COA8 AFMID PTBP2 FGGY ACAP3 DENND5B ZNF438 PIK3R3 TMEM161B TCEA2 NLRP13 MB CLGN MYH11 PPP1R15B BRWD3 PABIR1 CCDC71 RHBDL2 KCTD1 S100A8 CLDND1 WASHC2C PPP1R16A TMEM106C GNPTG SRR TMEM63A DUSP14 GTSE1 SMPDL3A SEC11C HAGHL RASA3 PAFAH2 MORC4 ACSL1 DEAF1 BANP BCO1 PPP2R3B ENDOG SEMA4B RC3H1 MTHFSD CLUL1 TMEM128 TBC1D10A SLC4A8 DNASE1L1 FLII KMT5C KLF3 SMG5 POFUT2 ATF6 TFPT GMEB2 ALG14 TPGS1 MEFV SMOX CHST3 CYSRT1 SENP8 CDCA7 PUSL1 OGFOD2 EDEM2 BAK1 UAP1L1 TRPM7 MATK IL10RB KIF5C SPATA20 DTWD2 ZFAND1 AZI2 INSYN1 STXBP5 COL4A2 SLC61A1 NUDT13 TMEM67 NMRK1 CASP10 SNAP25 HACD1 SNTN TDG SPPL2B TSPAN15 MAP3K4 AKTIP AKIRIN2 DGKZ EML6 COL28A1 TICRR SPIN2B ANKRD27 OSBP2 RASIP1 TRPC4 PARP16 ESRRA POMT2 MEGF8 IRF9 FANCE GPATCH1 AP2A2 IGSF8 NT5DC3 PHLDB1 WDR35 CLK2 ZNF574 GORAB DFFB CHGB C2CD2 ESYT1 RAPGEF1 ELL2 TMEM102 SLC1A1 WWOX SLC22A9 NEU3 MIGA1 FANCB ANPEP KMT2C FAM168A MED19 ABHD13 GDPD1 HYAL1 LOX SACS IL6ST BAALC ZNF335 DNAJC30 PET117 MAPK12 SEL1L3 PLEKHA4 ARMC5 RBKS MAN2C1

Column: ao4c11585_si_004.xlsx-EasyPep_Unique_Proteins-Gene_Name
Genes (203): ADGRE5 ATP2B4 KCNA5 IFT81 TPM3 ARMC10 TBL1X SPINDOC GABPB1 TAB2 UMAD1 DCDC1 ADAT1 ZBTB16 TENT4B IQCC GNAS IQANK1 TMEM9B GAPDHS CNST BTBD2 SNRK APOL1 TNRC6B MEF2D CCNT2 PTPRS AKT3 DLGAP5 TYW5 EEF1D SOX13 SUPT5H U2SURP DLGAP4 XKR7 BUB1 APOM SEZ6L2 EPB41L1 ARID1B MYOF ZNF865 ACTN3 FKBP1B BTN2A1 COL6A1 METTL6 RBFOX2 ANK2 CCDC167 UCHL5 ASH1L KDELR2 EXTL2 ELP4 REV3L NDUFB11 ARL6 C12orf56 B4GALT5 RALBP1 EIF4G1 STXBP4 PRPSAP1 SNRNP35 FGF16 KLHL12 TCHH TNPO1 OAS1 UBB GATA2 EVA1C ERBB2 NFIA FRY CAMKMT CABLES1 CNBP L3MBTL2 RAC1 ATP2A3 ZNF133 DALRD3 FAABTP PPIAL4A SLC4A7 PEX5 CDR2L RCHY1 MTPAP NDUFA1 LIMK2 PLCG2 ARHGAP12 HASPIN CENPW GALNT15 ITGA10 RGS19 MAP4 STARD3 POTEF CNKSR2 ARK2N SLC22A8 CCNL2 FMR1 UBAP2L DAAM2 PPP2R3C YOD1 ZBTB4 RUSC1 SF1 UPF3A SLPI WWTR1 FAM50B TNK1 PBX2 SKIL MTRFR SLC35A2 TVP23C NFKB2 TCF7L2 USP19 RTL8B HDIP1 C14orf119 NUMA1 DENND4C HNRNPD RBM10 OTUD4 PGBD5 STX16 FLYWCH1 SP140L HEG1 HAGHL POLL PMS1 ELF2 MECP2 TRPC4AP WRAP73 PRELID3B SAP18 KDM2B CRCP PLAAT3 AFDN ADCY9 FURIN SCLT1 ORMDL2 PPM1D RNF220 CEP152 SIX2 LYSMD1 ZNRF2 BRDT ZNF800 POU2F1 PATJ TPCN1 R3HDM1 RILPL1 NDUFAF6 TYW3 POU2AF2 TLK2 ID3 ZNF623 ZNF474 HMGN4 BCL2L11 HOXC11 NHLRC3 GRIA4 YIPF2 KRT75 DNAJA4 TOB1 PPP2R5C MAPK6 H2BC17 CCDC89 MAML1 COX8A ODAD1 ITGAL CROCC ATF7 DGCR2 H2BC12L SLC11A2 PRNP

Column: ao4c11585_si_004.xlsx-S-trap_Unique_Proteins-Gene_Name
Genes (90): UBXN8 C19orf33 NOP2 POTEE TMEM185A H2AC7 SGMS1 ABI1 ACOT7 MBIP PYURF KANSL1 PRSS1 RAB40C CDK13 PRMT1 CCT8 TENT5C KIF18A SELENOH C7orf25 PSEN2 MCRIP1 TBC1D15 MCF2L2 MARK2 C1orf35 SUGT1 ZNF883 KLK11 PRPF40B ALCAM H2BC10 TTC39A DIRAS3 SP3 FH CRLF3 NFKBIZ BABAM2 ITSN1 ESPN TYRO3 EBF2 VAPA ATPAF1 TALDO1 FRAT2 RNF115 TSPAN10 MYL6 NSFL1C ELP3 SLC25A3 MED6 CPSF6 PHLDA3 GPX5 RBM14 KIAA1210 AGRN EPB41L1 PLXNA2 PTPRE TMEM200C SF1 TLE3 TAF9B CALCOCO2 BNIP3L POLR3H GRAMD2B WIPI2 GSDMC NFIC MGAT4B TRMT11 CACNA2D1 CNOT4 RTN4 FMR1 BBC3 CSNK1G3 POLQ SPAG9 MFF DLG3 TNNI3K UCN CARS1
